Paper: PMC8785530
Source: Rummagene, which extracts columns of genes from supplementary tables. Genes are given as human symbols even where the study used another organism, and not in the table's order.

Column: 12711_2021_694_MOESM1_ESM.xlsx-Table_S1-Unnamed_14
Caption: We identified **1**  Additional file 1: Table S1. Association statistics for most significant variants. Table including association statistics for the most highly associated variant for each QTL identified through GWAS. Table S2. Association statistics for growth and developmental traits. Table including association statistics for five candidate causal mutations in the DOCK8, IL4R, KIAA0556, LRCH4, and RBM34 genes for growth and developmental traits [12]
Genes (16): GALNT2, GHR, FGD4, LRCH4, PLCD4, MGST1, RBM34, CSN1S1, DOCK8, SLC25A4, CSF2RB, GPAT4, PLAG1, DGAT1, PICALM, MTRF1
